Source: Rummagene, which extracts columns of genes from supplementary tables. Genes are given as human symbols even where the study used another organism, and not in the table's order.

Genes (5): AKT1 GJB2 GNAS IKBKG NSDHL
Column: main.nxml--Gene_harboring_mutation
Caption: in utero. Together, the discussed mosaic disorders may confer a particular risk to women (**Table 1**)  List of mosaic disorders mentioned in reviewNEMONSDHLGNASGJB2AKT1

Paper: PMC8721131
